Paper: PMC11022374
Gene lists read by software from the paper's tables and supplementary files (Rummagene). Names were converted to human gene symbols, whatever the organism studied; row order is not kept.

Column: Beilstein_J_Org_Chem-20-767-s001.pdf-0-S23
Genes (7): RPS29, RPS25, RPS24, RPS27, RPS26, FAU, RPS28
